Gene lists read by software from the paper's tables and supplementary files (Rummagene). Names were converted to human gene symbols, whatever the organism studied; row order is not kept.

Genes (6): PRB3, C6orf47, CLIC1, MSH5, GPANK1, BAG6
Column: 12903_2026_Article_7673.nxml-Table_4-Index_K

Paper: PMC12896070
